Paper: PMC4096424
Source: Rummagene, which extracts columns of genes from supplementary tables. Genes are given as human symbols even where the study used another organism, and not in the table's order.

Column: 1472-6831-14-84.nxml--Location_gene
Caption: White individuals only; Additional file 1, which comprised of twenty single nucleotide polymorphisms (Table **2**)  Summary of the results of the genome wide association scans and independent analysis for chronic periodontitisDENND2CIntergenicMED27RBM20DLG2MPPED2SLC16A7ARSGMX2
Genes (8): ARSG, DENND2C, DLG2, MED27, MPPED2, MX2, RBM20, SLC16A7
